Paper: PMC6470778
Gene lists read by software from the paper's tables and supplementary files (Rummagene). Names were converted to human gene symbols, whatever the organism studied; row order is not kept.

Column: ijms-20-01389.nxml--Glycosylation_Enzyme
Caption: differential expression of glycosylation enzymes to the progression of prostate cancer [57,78,88,131,132,133,134,135,136] (summarised in **Table 4**)  Summary of glycosylation enzymes with roles in prostate cancer. HBP: hexosamine biosynthetic pathwayST6GALNAC1GCNT1Resistance to NK cell immunity.Regulated by androgensAssociated with higher levels of core 2 O sLex in PSA, PAP, and MUC1Linked to F77 antigen.Detected in post-DRE urine. Indicator of extracapsular extensionGCNT2GALNT7Androgen regulated and linked to prostate cancer cell viability.Correlates with AR-V7 in CRPC.C1GALT1ST6Gal1Regulated by androgens.EDEM3MGAT5UAP1GNPNAT1FUT6FUT8Increased in CRPC.
Genes (11): C1GALT1, EDEM3, FUT6, FUT8, GALNT7, GCNT1, GCNT2, GNPNAT1, MGAT5, ST6GALNAC1, UAP1
